Paper: PMC10863038 (part 2 of 2)
Source: Rummagene, which extracts columns of genes from supplementary tables. Genes are given as human symbols even where the study used another organism, and not in the table's order.

Column: media-2.xlsx-Peturb_scMageCK_DReg_LYPLAL1-DE_Genes
Genes (81): ADCY6, ADPRM, AGBL5, AK7, ANKRD1, ASPA, B2M, BABAM1, BCL7C, BSG, CASP10, CCDC32, CD59, CIAO2A, CKB, COPS6, COQ5, CTSA, CTSH, CTTN, DHRS7, DLST, DNAJC16, ECH1, FAM50A, GEMIN6, GNPTG, HSPA4L, HTATIP2, ING5, LAPTM4B, LGALS3BP, LIG3, LRPPRC, LRRC23, LYPLAL1, MBOAT7, MRPL24, MSRB3, MTCH1, NBDY, NDUFS5, NFKBIA, PAIP2, PDIA6, PIERCE2, PIGS, PPP1R3C, PRKAG1, PSEN2, PUS7L, RHBDD2, RNF130, RNF40, RPN2, RPS4X, RUSF1, SDR39U1, SEC22C, SELENOF, SELENOI, SIL1, SNAP47, SNX3, SPAG4, SRR, SUB1, TAP1, TCF20, TFB2M, THUMPD1, TM4SF1, TMBIM6, TMEM115, TUSC3, TUT1, ZBED1, ZBED3, ZBTB16, ZNF655, ZNF839

Column: media-2.xlsx-Peturb_scMageCK_UpReg_LYPLAL1-DE_Genes
Genes (65): AKIP1, ALDH6A1, AP1M1, AR, ARHGEF37, ATXN2, AZIN1, CENPB, CLOCK, CNOT4, COG7, COL6A1, CYFIP2, CYP51A1, DEPP1, DGAT1, DRG1, EXOC6B, FAAP100, FBXL22, FN3KRP, FRYL, FXN, GADD45G, GKAP1, GMPS, GPD1, GPN2, GPR157, GSPT2, HCFC2, IGSF3, JUND, KHDRBS3, KPNA6, MARK3, METAP2, MSX1, NOP16, PACRGL, PCK2, PNO1, POLR3K, PTBP3, PTDSS2, RARS1, REXO1, RHOT2, RRP8, SIPA1L1, SPRED2, SREBF1, STXBP5, THAP6, TMEM126B, TTC8, UBXN2A, VAV2, YAE1, ZBTB7A, ZC3H14, ZCCHC8, ZNF276, ZNF561, ZNF692

Column: media-2.xlsx-Peturb_scMageCK_DReg_NCKIPSD-DE_Genes
Genes (45): ACAP3, BLVRB, CD72, CFL1, COMMD3, CYP3A4, CYP4F11, DPM1, FDPS, HMGB3, IFNAR2, IL17RC, MGST1, MRPL22, MRPL9, MYL12A, NDUFC2, NDUFV1, PCDHB2, PIR, PLEKHA1, POLR2H, POLR2K, PRKAG1, PSMA7, PSMB1, PSMD8, PSMG2, PTTG1, RTCA, SDC2, SHARPIN, SIAH2, SOX5, TCIRG1, TMEM179B, TMEM208, TMEM97, UBB, VMA12, VXN, ZDHHC12, ZNF251, ZNF446, ZNF778

Column: media-2.xlsx-Peturb_scMageCK_UpReg_NCKIPSD-DE_Genes
Genes (376): AACS, ABLIM1, ACADM, ACER3, ACSL5, ACSS2, ACTN4, ADO, AEBP2, AFF1, AHNAK, AKAP1, AKAP10, AKT2, AKTIP, ALMS1, ANKRD26, ANKRD54, AP1AR, AP1B1, AP2A2, APOL6, ARHGAP1, ARHGAP12, ARPP19, ARSD, ATE1, ATP1A1, ATP2A2, ATP2B1, ATXN2, BCL9L, BIRC2, BIRC6, BMPR2, BPNT2, BPTF, BRAT1, CAB39, CAMKK2, CAVIN1, CBX6, CCAR2, CCNC, CCSER2, CDK13, CELF1, CENPB, CEP57L1, CHD4, CHIC1, CHMP7, CHPF2, CIBAR1, CITED2, CLCF1, CLIP1, CLOCK, CLTB, CLTC, CNOT4, COBL, CORO1C, COX15, CRBN, CSDE1, CSTF1, CTDNEP1, CTNNAL1, CTR9, CTSO, CUX1, CXXC5, CYB5D1, CYBRD1, DAP3, DCTN1, DCTPP1, DDHD1, DDR1, DDX1, DDX55, DENND5B, DIAPH1, DLD, DMD, DMXL2, DOT1L, DPYSL2, DYRK3, ECPAS, EFR3A, EGFR, EGLN1, EIF3A, EIF3B, ELAVL1, EP400, EPAS1, EPS15, ERBIN, ETNK1, ETS2, EVI5, FAAP100, FAM120A, FAM3C, FBH1, FBXO36, FBXO9, FITM2, FKBP14, FN3K, FNBP1L, FNDC4, FTO, FXN, GALNT11, GCC1, GCN1, GGPS1, GIPC2, GJA1, GLE1, GMCL1, GNA13, GNAQ, GNG12, GPHN, GPR155, GPR39, GPRC5C, GSAP, GSKIP, GTPBP10, GUCD1, GYS1, HDAC7, HDLBP, HIF1A, HIRA, HKDC1, HSF1, HSPH1, IARS2, IBTK, ID1, IGSF8, ILRUN, INPP1, INPP5B, INPP5F, INPPL1, INTS5, IQSEC1, IRF2BP1, ITPK1, ITPRIPL2, IVNS1ABP, JAK2, KCNB1, KIAA0232, KIF13A, KIF27, KLC2, KLF9, KLHL4, KMT2A, KPNA3, KPNA4, KPNA6, LDB1, LONRF2, LRP11, LRRC59, LRRC73, LZTR1, MAGI3, MAN1A2, MAP2K4, MATCAP2, MAVS, MBD2, MED13L, MESP1, METAP2, MICU1, MINK1, MMP15, MPDZ, MPHOSPH8, MROH1, MT1E, MT1X, MTHFD1, MYC, NAB1, NARS1, NBEAL1, NBR1, NCOA1, NDRG3, NDUFS1, NFIX, NOC2L, NOL6, NOLC1, NR3C1, NRDC, NUP188, NXF1, OPN3, ORC2, OSBPL2, P2RY11, P3H4, P4HA1, PARP8, PCDH7, PDZD8, PHACTR2, PITPNM2, PKD2, PLCXD3, PLEKHA2, PLEKHA7, PNO1, POLL, POLR2M, POLR3K, PPFIA1, PPL, PPP3CA, PRKAR2A, PRKCE, PRKN, PSAP, PTBP3, PTEN, PTPRM, PXN, R3HDM1, RAB10, RAB23, RAB35, RAB3GAP2, RAB3IP, RABEP1, RAI14, RALB, RCBTB1, RFTN1, RNF11, RNF216, ROR2, RPL31, RPRD1B, RRP1, S1PR3, SACK1H, SAMD5, SAV1, SCYL2, SDC4, SEC24C, SEMA6C, SIKE1, SKAP2, SLC25A17, SLC30A1, SLC35A4, SLC35E1, SLC38A12, SLC39A14, SLC41A1, SLC5A3, SLC9A1, SLK, SMARCA2, SMARCA5, SMARCC1, SMC6, SNX30, SOHLH2, SOS1, SOWAHC, SPART, SPATA18, SPG7, SPIRE1, SPTBN1, SRP68, SSH1, STAT3, STAU2, STK24, STK35, STX17, STX6, STYXL1, SYNPO, SYTL4, TAB2, TACC2, TANC1, TASOR, TASOR2, TBC1D16, TCAF1, TEF, TENT2, TENT4B, TGFBR2, THOC2, TIMM21, TLN1, TMEM102, TMEM183A, TMEM259, TMEM263, TMEM74B, TNIK, TNIP1, TNS1, TOGARAM1, TOR1AIP1, TOR3A, TPRN, TRIM56, TRMT61A, TRNP1, TRUB2, TSC2, TTC22, TTL, TTLL12, TUBGCP2, TXNRD1, UBE4B, UBXN2A, UBXN6, UGP2, UNG, USP11, USP24, USP32, USP46, VAV2, WAC, WASHC2A, WASL, WDFY3, WIPF2, WNK1, WSB1, WWC1, WWC2, WWTR1, XIAP, YWHAG, YY1, ZBTB4, ZBTB7A, ZC3H7B, ZFYVE9, ZMYM4, ZNF236, ZNF358, ZNF462, ZNF529, ZNF641, ZNF74, ZNF768, ZNFX1, ZYG11B, ZYX

Column: media-2.xlsx-Peturb_scMageCK_DReg_PNPLA3-DE_Genes
Genes (65): AGBL5, ARFGEF2, ARID4B, ASB8, BRF1, C14orf132, CCDC32, CCDC97, CCNL1, CDC42SE1, COL1A1, COQ5, CYGB, DHFR, DPH6, GET3, GMDS, GOLM1, HERPUD2, HNRNPA1, IFNAR2, IL18, ING5, INSIG2, KAT6B, LCOR, LIAS, MAD2L1BP, MALT1, MARCHF6, MOB3B, MRPS33, NAE1, NPEPL1, NPR1, NUMB, PACC1, PDE4DIP, PIR, PKD1, PRKAG1, RDH5, SDR39U1, SEC22B, SELENOF, SELENOI, SENP5, SIGIRR, SLC25A44, SLC6A6, SLC9D1, SNAP47, SRR, TAP2, TCF20, THUMPD3, TIAL1, TM4SF1, TMCO4, TMEM106B, TMEM164, TSPAN13, USP4, ZMAT2, ZNF557

Column: media-2.xlsx-Peturb_scMageCK_UpReg_PNPLA3-DE_Genes
Genes (61): AKT2, ARL16, BRCC3, C5orf15, CCDC144A, CCDC159, CD58, CEP85L, CLCF1, CLEC2B, CLK2, CLOCK, COX15, CTBS, CWC27, CYB5A, DEXI, EZHIP, FAM89B, FXN, GADD45G, GTF2E2, GTPBP10, HEATR5A, HNRNPD, HSF4, IBTK, IGSF3, IPO4, MAOB, MATCAP1, OTUB1, PDZD8, PNO1, POMT2, PRSS36, PTPN18, PYCR3, RBP5, RECQL4, SIKE1, SLC2A4RG, SLC38A9, SLC75A1, SOWAHC, SSH1, STYXL1, SWT1, TIMM21, TLCD1, TMEM102, TMEM120A, TTC8, VASN, VPS13A, WWOX, ZKSCAN2, ZNF184, ZNF44, ZNF57, ZNF823

Column: media-2.xlsx-Peturb_scMageCK_DReg_PPP1R3B-DE_Genes
Genes (82): ABAT, ABHD17B, ABHD18, AFTPH, ANGPTL6, ANKH, AP3D1, ARB2A, ASB13, BLCAP, BRF1, C14orf132, C1S, C1orf21, CHD1, CLCN7, CLTCL1, CNNM2, COQ7, CPLANE1, DCP2, EEFSEC, EFNA1, ELOVL6, ENY2, ETAA1, GCDH, GLUL, GMFB, GOSR1, HERC2, HSD17B12, ING5, IPO9, KATNB1, KIAA2013, KLF15, KYAT3, MAD1L1, MCFD2, MIER3, MINDY3, MOB3B, MTHFSD, NFATC2IP, NFRKB, NPC1, OXA1L, PDE4DIP, PIAS1, PIKFYVE, POMGNT2, POTEI, PPP1R3B, PTPRA, R3HDM2, RBL2, RC3H1, RDH5, SAP30L, SERINC5, SGSM3, SHLD2, SHROOM3, SIRT5, SLC25A16, SLC39A9, SOD2, SPRED3, SUN2, TARS2, TMED7, TMX4, TSC22D1, USP6, USP8, VPS39, VXN, ZMAT2, ZNF654, ZNF778, ZSCAN21

Column: media-2.xlsx-Peturb_scMageCK_UpReg_PPP1R3B-DE_Genes
Genes (85): ADA, AKIP1, ARF6, ARL4A, ATXN10, BAG2, BRK1, CCDC138, CCDC71, CLCF1, CLTB, COMMD2, CTR9, DCAF4, DDO, DEF8, DNASE2, ECI1, EIF1B, EML1, ERBIN, ERF, FAAP100, FAM228B, FARSB, FRYL, FXN, GADD45G, GNA13, GSDMC, GSKIP, GTPBP10, GTPBP3, HACL2, HEBP2, HLCS, IDUA, KCTD11, MAP2K2, MAPK8, MIF4GD, MOB1B, MRPL12, MTERF4, NDUFV2, NR2F2, PARP1, PFDN5, PPP2R5D, PRADC1, PRDX5, PRKRIP1, PRMT5, RAI14, RALB, RNASEH2B, RNF141, RRP1, SCAP, SDF2L1, SDHAF3, SEMA3D, SFMBT1, SH3BP5L, SIAH1, SLC25A45, SMU1, SPATS2, STRAP, SUMO2, SYTL4, TMEM11, TMEM167A, TRMO, U2AF1, UBXN8, WASHC5, WIPF2, YDJC, ZFYVE19, ZNF184, ZNF337, ZNFX1, ZNRF2, ZSWIM8

Column: media-2.xlsx-Peturb_scMageCK_DReg_RBM6-DE_Genes
Genes (84): ACADVL, ACTB, ACTG1, APRT, ARPC2, AUH, BCL7C, BLVRB, C16orf46, CAPZA2, CCT3, CCT5, CDC42, CDK5RAP1, CFL1, CLSTN1, CLTCL1, COMMD4, COPRS, COPS6, CSTB, CTSZ, CTTN, CYP4F11, EEF1D, EIF4E2, EPDR1, FDPS, FKBP4, FUCA2, HMGN3, HNRNPA1, HNRNPK, HSP90AB1, IFI44, ILK, LGALS3BP, LIAS, MAD1L1, MANF, MDH1, MFSD11, MORC2, MRPL3, MRPL36, MSRB3, MTCH1, NAGK, NDUFA10, NSRP1, PCMT1, PDIA6, PDPN, PEX2, POLE4, POTEI, PPT1, PRKAG1, PSMA7, PSMB6, PSMD8, PSMG2, RBM6, RNASET2, RNF40, RNF7, RNPEP, RRAS, S100A9, SDC2, SERPINA4, SIL1, SNX24, SPAG7, SRD5A3, SRI, SSR3, TCIRG1, TIMM29, TM4SF1, TMEM208, VDAC1, ZC2HC1A, ZNF226

Column: media-2.xlsx-Peturb_scMageCK_UpReg_RBM6-DE_Genes
Genes (24): AGFG2, AKT2, ALDH6A1, AR, COBL, CXXC5, DDX41, EPS8L2, FUOM, KCTD11, KISS1, KLC2, KRI1, MIB2, MRPL49, NDUFAF8, PCDH9, RAI14, RMDN3, SLC30A1, TCTA, TUBGCP2, UQCC5, ZFYVE9

Column: media-2.xlsx-Peturb_scMageCK_DReg_TNKS-DE_Genes
Genes (62): AKR1C2, ANKRD1, ANXA8, AOX1, AP1M2, APOA1, APOC3, ASB13, AZGP1, BAIAP2L1, BANP, C12orf75, CD163L1, CLDN1, CLYBL, CPB2, CTSH, CUEDC2, DDAH1, DHRS4L2, EIF3H, ELK1, ETNK2, GPX4, GUK1, HDDC3, HSPB8, IFNAR2, IL18, ING5, IPO9, KIAA2013, LAMA3, LGALS3BP, LIAS, LIN28B, MAP1S, MSRB1, NDUFB1, P3H2, PEG10, PKP4, PON3, PPP1R3C, PTMS, PTPN20, RPS6KA2, SCARB1, SDC1, SEC62, SEZ6L2, SLC7A7, SUMO3, SUPT7L, TMEM208, TNKS, TSKU, TTC7A, UBB, UBL4A, VEPH1, VMA12

Column: media-2.xlsx-Peturb_scMageCK_UpReg_TNKS-DE_Genes
Genes (92): ARHGDIA, ATOSB, BNIP2, BRAT1, CARMIL1, CERT1, CETN3, CGGBP1, CHST12, COG7, COPS4, COPS7A, CORO7, COX15, CRBN, CSNK1A1, CTSL, DDB1, DDX1, DDX46, DLD, DOHH, DTD1, EIF4A1, FAM120B, FAM168A, FBXL6, FKBP14, FN3KRP, FPGT, GADD45G, GADD45GIP1, GMPS, HACD1, HOXC9, ID1, ID3, IMPACT, IQSEC1, IRF2BP1, MBD6, MEAF6, METAP1, METAP2, MICU1, MME, NOL11, NOP2, NUP188, OGA, OXLD1, P3H4, PCLO, PFDN5, PITPNM2, PNO1, RABEP1, RANBP6, RCC1L, RFWD3, SEC61B, SF3B1, SOS1, STX1A, STX7, STX8, TAF8, TCTN3, THAP6, TIMM21, TIMM22, TMEM102, TMEM245, TOGARAM1, TRAPPC4, TRUB2, TSC22D4, TSG101, TUBGCP2, UBLCP1, UBXN1, UTP23, VAMP2, WASHC5, WDFY3, WDR48, ZBTB7A, ZC3H6, ZFP36L2, ZFYVE9, ZNF337, ZNF641

Column: media-2.xlsx-Peturb_scMageCK_DReg_TRIB1-DE_Genes
Genes (91): ABHD14B, ACOT13, ADM, ANKRD1, APOBEC3F, ARHGEF1, ASB8, ASRGL1, BLVRB, BTG1, C3orf62, CBR4, CCN2, CD72, CEBPB, CHTF8, CMBL, CMC4, COQ5, CYP4B1, DNPEP, DYNLT2, ENDOD1, ERAP2, ERI3, ESD, GIGYF1, GUSB, H1-10, IP6K3, IPO9, ISCU, KAT7, LAP3, LETMD1, LSM3, MAFG, MAML1, MED6, MTFR1L, NAT1, NEK1, NEK7, NFKB2, NUDT18, NUP205, OGFOD1, PARG, PDK4, PDPN, PIR, POLM, POLR1E, POMZP3, POT1, PPM1D, PPP1R3C, PRKAR2B, PSMD14, RAB9A, RAE1, RARRES2, RIC3, RPL36A, RTN4IP1, SDC2, SERGEF, SERPINA4, SIGIRR, SINHCAF, SIRT5, SLC11A2, SLC25A5, SOCS4, SRD5A3, TATDN3, TBL2, TIAM2, TLCD5, TMEM38A, TRIB1, TSEN34, UBE2M, WDR5B, ZBTB16, ZKSCAN4, ZMAT5, ZNF263, ZNF557, ZNF7, ZNF76

Column: media-2.xlsx-Peturb_scMageCK_UpReg_TRIB1-DE_Genes
Genes (369): AACS, ABL1, ADAMTS7, ADGRL1, ADPRHL1, AGO3, AIDA, AKIP1, ALDH1B1, ALG2, ALKBH3, AMDHD1, AMN1, ANKRD11, ANKRD26, ANKRD29, ANP32A, AP1M1, AP2A2, APBB1IP, AQR, ARFGAP1, ARFGEF1, ARHGAP1, ARHGAP32, ARHGAP35, ARIH1, ARL8B, ARMCX4, ATAD2B, ATF2, ATP11C, ATXN7, B3GNT5, BAHD1, BCL7A, BCL9L, BCLAF1, BEND7, BLOC1S3, C2orf76, C5orf22, C5orf24, CAMTA1, CANT1, CASKIN2, CASP6, CBX1, CCNC, CCNK, CDC42BPA, CDC42BPB, CELF1, CEP135, CEP164, CEP170, CEP19, CEP85L, CFAP410, CHN1, CIC, CLCF1, CLIP2, CLOCK, COPS9, COX11, CSDE1, CSK, CSNK1A1, CTDP1, CUL4A, CUTC, CYP51A1, CYTH1, DAPK2, DCAF7, DDHD1, DDIT3, DDT, DDX31, DESI1, DGLUCY, DHCR24, DHX32, DNAJC1, DNAJC11, DNAJC6, DOCK6, DTX4, DYNC2LI1, E2F4, E2F6, ECI1, EDEM3, EGLN3, EI24, EIF2B3, ELF4, ELOVL2, EMX1, ENPP1, ENTR1, EPAS1, ERBIN, ERGIC1, ERLIN2, ESYT1, EYA2, FAAP100, FAM185A, FAM20B, FAM219A, FBXL3, FBXW11, FEM1A, FGFR1OP2, FGG, FOXO4, FRAT1, GATA4, GLCE, GLE1, GMCL1, GNG5, GNL1, GOLGA1, GRB2, GSTT2B, HCFC2, HDAC6, HDLBP, HECTD1, HGS, HHAT, HKDC1, HM13, HPSE, HSPA12A, HYCC1, IER2, IFFO2, IFTAP, IL17RA, IMPACT, INIP, INPP5F, INTS9, ITGA2, ITPK1, ITSN1, KCNMB4, KDM1B, KIF13A, KLF4, KLHL2, KPNA6, KRABD4, KRI1, L3MBTL2, LARS2, LASP1, LHFPL6, LIMS1, LIN7A, LMBR1L, LRRFIP1, LRRFIP2, LUC7L2, LYRM7, LZIC, MACROH2A2, MAN2B1, MAP2K4, MAP3K4, MAPK8, MCU, MED24, MFHAS1, MGLL, MICU3, MLLT10, MLXIP, MOB2, MOCS3, MORC3, MPND, MRFAP1L1, MRGBP, MRPL48, MSL1, MSL2, MSL3, MTCL1, MTFR1, MTHFR, MYADM, NAA30, NAP1L4, NBPF10, NCOR2, NECTIN1, NFKBIL1, NIPA2, NOP10, NPEPPS, NPTXR, NRDE2, NREP, NSUN6, NUDT4, NUMA1, NUP188, OGFOD2, ORAI2, P2RY11, PAGE1, PANK4, PARP8, PCDHB10, PEX19, PHF20, PHF23, PHLDB2, PIK3R2, PIP4K2A, PKIB, PKIG, PNO1, POLL, POLR3A, POLR3H, PPID, PPIL2, PPP1CC, PPP1R26, PPP1R8, PPP2R5D, PPP4C, PRAG1, PRELID3A, PRMT6, PRRC2B, PSMD7, PSME3, PXN, QSER1, RAB1A, RAB1B, RAB3GAP2, RAB3IP, RABEP1, RAI14, RARA, RASA3, RBBP9, RBM14, RBMXL1, RCC1, RCE1, RECQL, REPS2, RFX1, RLIM, ROCK1, RPGRIP1L, RSPH3, SACK1H, SAMTOR, SAR1A, SASH1, SBDS, SCAP, SCML1, SCO1, SEC24B, SEC31B, SEC61B, SELENOW, SETD9, SGIP1, SGTA, SH2D4A, SHB, SLAIN2, SLC17A5, SLC20A2, SLC25A1, SLC25A45, SLC25A46, SLC30A1, SLC35E4, SLC35F5, SLC5A3, SLC9A3, SLFN5, SMC6, SMG1, SOS1, SOX4, SPAG9, SPG7, SPTY2D1, SQLE, SRA1, STAT5B, STBD1, STIM1, STK10, STK35, STK38, STT3A, SUSD6, TAF11, TAF13, TAF8, TBC1D19, TBX3, TFCP2, TFPI, THAP1, TIMM22, TK2, TLR4, TM7SF2, TMA7, TMCO1, TMEM143, TMEM154, TMEM263, TMOD3, TOGARAM1, TOLLIP, TRAF6, TRIM66, TRIP12, TSC22D4, TUBGCP3, TUT7, UBQLN1, UBXN2A, UBXN4, URGCP, USP24, USP42, USP46, WASHC2A, WASHC5, WDR5, WWC2, XIAP, XPO1, YIPF3, ZCCHC10, ZCCHC8, ZCRB1, ZFHX4, ZFYVE19, ZNF189, ZNF276, ZNF37A, ZNF500, ZNF552, ZNF583, ZNF598, ZNF625, ZNF652, ZNF875, ZSCAN30, ZSCAN32

Column: media-2.xlsx-Peturb_scMageCK_DReg_VKORC1-DE_Genes
Genes (312): AASDH, ABHD12, ABHD17B, ABI2, ACSL1, ACTB, AGRN, AKIRIN1, ALG6, ALPK1, ANKRD1, ANKRD13B, ANKRD9, ANKS1A, AOX1, APBB2, APH1A, ARHGEF6, ARID5B, ASPA, ATP5F1E, ATRN, AZI2, B4GAT1, BBIP1, BMP1, C1QL1, C1RL, C1orf56, C3orf62, CAPN1, CCDC171, CCDC32, CCDC80, CCN2, CCND1, CCNI, CCNT1, CD276, CD70, CD72, CD82, CDA, CFDP1, CFLAR, CHD8, CHID1, CKB, CLBA1, CLPTM1L, COL12A1, COL7A1, COPRS, COPS6, COQ7, COX20, CREG1, CRIM1, CRYAB, CSTB, CSTPP1, CTIF, CTSD, CTSH, CYFIP1, CYP39A1, CYP4B1, DDX59, DENND10, DESI2, DPH5, DSTN, DUSP14, DUSP22, EDN2, EID1, EIF2B4, ELOVL6, ENDOV, EXD3, EXOC4, FAM234A, FKBP9, FMN2, FOXO3, FUCA1, FUNDC2, GAGE12H, GALNT10, GAS6, GGT5, GLT8D1, GNAS, GOLT1B, GPR107, GREB1L, GTF2H2, GTF3A, HCFC1R1, HCN2, HELQ, HNRNPUL1, HOGA1, HSDL1, HSPB1, HSPG2, IFIT5, IFT38, IL11RA, IL18, INO80D, INPP5K, IRS2, IRX3, ISCU, ITFG1, ITGA3, ITM2C, JPH2, KAT8, KCNMB4, KCTD18, KHDC4, LARP4B, LATS2, LDLR, LIAS, LMCD1, LPIN1, LRCH3, LRP1, LRRC41, LURAP1L, MACROH2A1, MALT1, MAML1, MAP1LC3A, MAP3K8, MBTPS1, MCTP1, MEF2D, MFGE8, MFSD11, MGAT5, MICAL2, MMP28, MPLKIP, MPZL1, MR1, MRPL33, MRPL36, MRPS33, MSH6, MSI2, MTMR4, MTX1, MYCBP2, MYL12A, MYO1C, NABP1, NCOA6, NDST2, NDUFAF8, NECAP1, NEIL2, NENF, NICOL1, NMRAL1, NNT, NPC1, NPR1, NPR3, NPTN, NSDHL, OAZ2, OST4, OTUD4, OXNAD1, PABPC1L, PDIK1L, PDPN, PDS5A, PEA15, PGD, PGS1, PHF8, PHKB, PHLDB3, PHPT1, PIBF1, PIGB, PINK1, PLCB1, PLD3, PLEC, PLPP3, POLE4, POLR3D, POTEI, PPP1R18, PPP1R3C, PPP5C, PRKAG1, PROS1, PRPF38A, PRPF6, PSEN2, PTCHD4, PTPA, PTPN20, PTPN9, PTPRA, PTTG1IP, RBFA, RBMS1, RECK, RETSAT, REV3L, RGL3, RIPOR1, RP2, RPS6KA2, RPUSD1, RRAS, S100A13, SAA2, SACM1L, SART3, SCAF1, SCAMP5, SDCBP, SEL1L3, SELENOH, SEZ6L2, SH2B3, SHROOM3, SIAH2, SINHCAF, SLC25A44, SLC27A3, SLC33A2, SLC38A1, SLC39A13, SLC7A2, SLX4IP, SNX13, SNX24, SOX5, SPAG4, SPATA33, SQLE, SSR3, SSU72, STAT2, SUMF1, SUN1, TACC1, TADA1, TAF2, TAP1, TATDN3, TBCB, TBL1XR1, TCTN3, TDRD7, TEF, TENM3, TEX2, TFE3, TGFB1, TGIF1, TGM2, TIMP2, TLE5, TM4SF1, TMEM14C, TMEM170A, TMEM184C, TMEM191B, TMEM191C, TMEM192, TNFAIP8, TNFRSF11B, TOMM34, TSPAN4, TSPAN5, TYW2, UBE2L6, UPRT, USP45, VKORC1, VPS13D, VPS39, VSTM2L, WDFY1, WDR73, WDR75, WDTC1, XRRA1, ZBTB38, ZC3HAV1, ZDHHC12, ZDHHC3, ZDHHC7, ZDHHC8, ZNF124, ZNF160, ZNF394, ZNF415, ZNF658, ZNF77, ZNF778

Column: media-2.xlsx-Peturb_scMageCK_UpReg_VKORC1-DE_Genes
Genes (205): ABCC2, ACADM, ACTR8, AFG2B, AGAP5, ANG, ANXA10, AP1AR, AQP11, AQP3, ARF6, ARHGEF9, ARID3B, ATE1, ATP6V1D, ATXN7L3B, AVEN, BCLAF1, BPHL, BRAT1, BRD1, BTBD3, BTNL8, C5orf15, CALML4, CAMSAP3, CARD8, CCDC137, CCDC138, CCDC198, CCNC, CFAP70, CFI, CHLSN, CIAO1, CITED4, CLCF1, COBL, COL4A6, COX15, CRADD, CRBN, CRIP3, CRLS1, CTPS1, CUL4A, CWF19L1, CXADR, CYLD, CYP3A5, DBNL, DDO, DDX55, DNAJC1, DOP1A, DRD4, DUSP16, EBAG9, EGLN1, EIF2B3, EIF5, ENPEP, ESRP2, FAH, FAN1, FBXO48, FOXRED1, FRAS1, GANC, GEMIN5, GPD1, GSTO1, GSTZ1, HMOX1, HSD17B11, HSDL2, HSPD1, HYI, IGSF3, ING3, IQCK, ITGA7, ITIH4, ITPK1, KCTD3, KHK, KIF13A, LDLRAP1, LEAP2, LIMCH1, LMAN1, LRRC75B, MAPK12, MBD5, MBLAC2, MED25, MINK1, MRPL58, MST1, MTHFD1, NAA60, NAT2, NBEA, NCOA2, NDFIP1, NDUFV2, NKIRAS1, NMD3, NOA1, NOL10, NPAT, NPRL3, NT5DC3, NT5E, OGG1, ORC3, OSBPL2, OTULIN, PACRGL, PARP16, PATJ, PBLD, PDSS1, PDXDC1, PEBP1, PICALM, PKIB, PNO1, PPP2R5D, PRODH2, PSD3, PSORS1C1, PSTK, PTDSS2, PTS, RAB27B, RABEP1, RB1, RCBTB1, RGS14, RNF103, RNF43, RPAP3, RRP1, RTN4RL1, SCML2, SEC16B, SEMA4C, SENP8, SF3A2, SHTN1, SLC25A10, SLC25A45, SLC35G1, SLC36A1, SLC44A3, SLC47A1, SMIM14, SMIM30, SNRNP35, SOS1, SPAG16, SPINDOC, SPIRE1, SPTA1, SRP54, SRPRA, STAM2, STAT5B, STIM2, STX12, STX4, SUCLG1, TAPBPL, TBC1D13, TLCD4, TMA16, TMEM102, TMEM116, TMEM68, TNIK, TOGARAM1, TOR1B, TRMT10C, TRMT6, TTC9C, TUBGCP2, UBN1, UBXN8, UGT1A1, UHRF2, UTP20, VSIG10, WAPL, WDFY3, WWC2, XBP1, ZDHHC17, ZFR, ZNF304, ZNF337, ZNF623, ZNF692, ZSCAN2, ZZEF1

Column: media-2.xlsx-Peturb_scMageCK_DReg_WDR6-DE_Genes
Genes (170): ACTB, ACYP2, ADRM1, AKT1S1, ALDOA, ANKRD10, ANKRD9, APRT, ARF5, ARHGEF6, ATP5F1E, ATP5PO, ATP6V0B, ATP6V0D1, ATP6V0E1, BCAS2, BPNT1, BSG, BST2, BUD23, C16orf46, CCDC171, CD163L1, CDC34, CENPX, CEP76, CLCN7, CLPTM1, COA1, COMMD3, COPRS, COPS6, COX5A, COX6B1, COX7B, COX8A, CUEDC2, CYB561D2, DGUOK, DHRS4L2, DPH6, EBPL, ECH1, ECHDC3, EEF1A2, EEF1E1, EEFSEC, ELOC, ENHO, ERG28, ERH, FBXL15, GAGE12H, GAPDH, GOT1, GPM6A, GUK1, GUSB, HCN2, HDDC3, HMOX2, HOMER3, HPS4, HSPB1, IL17RC, INPP5K, ISCU, ITPA, KYNU, LAPTM4A, LGALS3BP, LMLN, LSM3, LY6E, LYST, MEIG1, MORC2, MRFAP1, MRPL34, MRPL36, MRPL4, MRPS18B, MTCH1, MTX1, MUL1, NAA38, NDUFA13, NDUFAF3, NDUFB1, NDUFB2, NDUFB3, NDUFB4, NDUFB7, NDUFS3, NDUFV1, NEDD8, NFRKB, NPTN, NRG4, NSMCE3, NUBP2, OMA1, ORAI1, PDZD11, PFN1, PGAM1, PHB1, PHF5A, PIERCE2, PIGBOS1, PKM, POLR2H, POLR2K, PPT1, PRDX2, PRKAG1, PRNP, PSMB6, PSMG2, RAB3A, RAD21, RAN, RHOC, RNASEH2C, RNF130, RRP9, RUSC1, S100A9, SAA2, SCAND1, SDR39U1, SEC22C, SELENOH, SERP1, SERPING1, SFI1, SIGIRR, SIRT5, SLC25A39, SLIRP, SPCS1, SPRYD7, SSR4, SUN2, TAF9, TATDN3, TGM2, THEM6, TM4SF1, TMEM115, TMEM147, TMEM205, TMEM39A, TPI1, TSPAN14, TUBB, TUFM, TUSC2, UBB, UBE2I, UBE2L6, UBE2M, UBL4A, UNC50, UQCRFS1, VMA12, WDR46, WDR6, YTHDF1, ZNF778

Column: media-2.xlsx-Peturb_scMageCK_UpReg_WDR6-DE_Genes
Genes (105): ADA, ANKIB1, AOPEP, AP5M1, AR, ARHGAP1, ARHGAP28, ARIH1, ARL5A, ARSD, BAHD1, BNIP1, BRWD3, BTBD3, BTRC, C21orf91, CAPN10, CASC3, CDAN1, CENPB, CLIP1, CNOT4, COX15, DCTN1, DDX19A, DDX39B, DESI1, DLC1, DNAJC21, DNMT3A, DOCK7, DUSP18, EFHC1, EOLA1, FAM120A, FAM3C, GMEB1, GPATCH2L, GTPBP10, HIP1, HMGXB3, IER2, IGSF3, IKZF5, INTS2, IQSEC1, KLHL2, KMT2B, LRRFIP2, MAPKAP1, MDN1, MROH1, MSX2, NFIL3, NUDT4, OGA, PAXBP1, PCDHB10, PCMTD2, PCTP, PHF10, PNO1, PTEN, PTPN18, RBBP9, RGL2, RGMB, ROCK1, RPL27A, RPL37A, SERBP1, SKAP2, SLC25A40, SLC39A6, SOWAHC, STRN3, SUZ12, SWAP70, TANC1, TGFBR3, THAP5, THOC2, TMEM102, TMEM9B, TNFAIP1, TNFRSF10B, TRA2A, TRIT1, TRMT61B, TRPM4, TRUB2, TUBE1, TUBGCP2, UBE2D4, UHMK1, USP42, VMAC, VMO1, WSB1, ZBTB37, ZBTB7A, ZC3H8, ZFX, ZKSCAN1, ZNF674

Column: NIHPP2024.02.03.24302258V1-supplement-1.pdf-2-Unnamed_3
Genes (9): ACACA, APOB, CD36, COL1A1, CPT1A, CPT2, DGAT2, MTTP, TGFB1
